Gene lists read by software from the paper's tables and supplementary files (Rummagene). Names were converted to human gene symbols, whatever the organism studied; row order is not kept.

Genes (106): ABCB4, ACSM2A, ACSM5, ADH1B, ADH1C, ADH4, AFP, AKR7A3, ALDH1L1, AOX1, APOA5, AQP9, AR, ASF1B, ASPDH, AURKB, BIRC5, C6, C8A, CA9, CCL16, CCNA2, CCNB1, CCNB2, CD24, CDC20, CDCA5, CDCA8, CDK1, CDKN3, CDT1, CENPA, CENPF, CENPM, CFHR4, CHI3L1, CLDN2, CTH, CYP1A1, CYP1A2, CYP2A6, CYP2A7, CYP2C8, CYP2C9, CYP2E1, CYP3A4, CYP4F2, CYP8B1, DEPDC1B, DUSP9, E2F1, EPCAM, ETNPPL, F9, FOXM1, GAL3ST1, GLYAT, GLYATL1, GPC3, HJURP, HP, HPD, HPR, HSD11B1, HSD17B6, KIF18B, KIF20A, KIF2C, KIF4A, KIFC1, LMNB1, MASP2, MKI67, MOGAT2, MT1X, MYBL2, NAT2, NEK2, NUF2, PCK1, PEG10, PLK1, PTTG1, RTP3, SAA1, SAA2, SEC14L2, SKA1, SLC10A1, SLC13A5, SLC22A1, SLC25A47, SLC27A5, SLC28A1, SLC46A3, SPHK1, TAT, THRSP, TOP2A, TPX2, TROAP, TTC36, UGT1A4, UGT2B10, UPK3A, ZWINT
Column: 12672_2025_2675_MOESM1_ESM.xls-Sheet1-Supplementary_Table_1_106_co-expressed_differential_genes_of_UBE2C_genes

Genes (177): ANXA1, ARG1, ARG2, B2M, BIRC5, BTLA, CADM1, CALR, CCL1, CCL11, CCL17, CCL19, CCL2, CCL20, CCL21, CCL22, CCL24, CCL26, CCL28, CCL3, CCL4, CCL5, CCL7, CCR10, CCR4, CCR5, CCR6, CCR7, CD160, CD2, CD226, CD244, CD247, CD27, CD274, CD28, CD3D, CD3E, CD3G, CD40, CD40LG, CD48, CD58, CD70, CRTAM, CSF1, CTLA4, CX3CL1, CXCL1, CXCL10, CXCL11, CXCL12, CXCL13, CXCL16, CXCL2, CXCL3, CXCL5, CXCL6, CXCL8, CXCL9, CXCR2, CXCR3, CXCR4, CXCR5, DNMT1, EDNRB, EZH2, GZMB, HAVCR1, HAVCR2, HLA-A, HMGB1, HSP90AA1, HSP90AB1, HSP90B1, HSPA12A, HSPA12B, HSPA13, HSPA14, HSPA1A, HSPA1B, HSPA2, HSPA4, HSPA5, HSPA6, HSPA8, HSPA9, ICAM1, ICOS, ICOSLG, IDO1, IDO2, IFNA1, IFNA10, IFNA13, IFNA14, IFNA16, IFNA17, IFNA2, IFNA21, IFNA4, IFNA5, IFNA6, IFNA7, IFNA8, IFNB1, IFNE, IFNG, IFNW1, IL10, IL12A, IL12B, IL13, IL1A, IL1B, IL2, IL4, IRF5, ITGB2, KLF2, KLRK1, LAG3, LAIR1, LGALS9, MAGEA4, MDM2, MICA, MICB, NECTIN3, NOS1, NOS2, NOS3, NT5C, PDCD1, PDCD1LG2, PDIA3, PRF1, RAET1E, RAET1G, SLAMF1, SLAMF6, SLAMF7, SLAMF8, SLAMF9, SMC3, STAT1, TAP1, TGFB1, TIGIT, TIMD4, TLR1, TLR10, TLR2, TLR3, TLR4, TLR5, TLR6, TLR7, TLR8, TLR9, TNF, TNFRSF14, TNFRSF18, TNFRSF25, TNFRSF4, TNFRSF8, TNFRSF9, TNFSF14, TNFSF15, TNFSF18, TNFSF4, TNFSF8, TNFSF9, TP53, VEGFA, VSIR, VTCN1
Column: 12672_2025_2675_MOESM2_ESM.xls-Sheet1-Supplementary_Table_2_Genes_characterizing_the_seven_steps_of_the_antitumor_immune_cycle

Genes (40): CCL1, CCL11, CCL13, CCL14, CCL15, CCL16, CCL17, CCL18, CCL19, CCL2, CCL20, CCL21, CCL22, CCL23, CCL24, CCL25, CCL26, CCL28, CCL3, CCL4, CCL5, CCL7, CCL8, CX3CL1, CXCL1, CXCL10, CXCL11, CXCL12, CXCL13, CXCL14, CXCL16, CXCL17, CXCL2, CXCL3, CXCL5, CXCL6, CXCL8, CXCL9, XCL1, XCL2
Column: 12672_2025_2675_MOESM3_ESM.xls-Sheet1-Supplementary_Table_3_Relationship_between_UBE2C_gene_expression_and_immune_microenvironmental_factors

Genes (45): CD27, CD276, CD28, CD40, CD40LG, CD48, CD70, CD80, CD86, CXCL12, CXCR4, ENTPD1, HHLA2, ICOS, ICOSLG, IL2RA, IL6, IL6R, KLRC1, KLRK1, LTA, MICB, NT5E, PVR, RAET1E, STING1, TMIGD2, TNFRSF13B, TNFRSF13C, TNFRSF14, TNFRSF17, TNFRSF18, TNFRSF25, TNFRSF4, TNFRSF8, TNFRSF9, TNFSF13, TNFSF13B, TNFSF14, TNFSF15, TNFSF18, TNFSF4, TNFSF9, ULBP1, VSIR
Column: 12672_2025_2675_MOESM3_ESM.xls-Sheet1-Unnamed_2

Genes (23): ADORA2A, BTLA, CD160, CD244, CD274, CD96, CSF1R, CTLA4, HAVCR2, IDO1, IL10, IL10RB, KDR, KIR2DL1, KIR2DL3, LAG3, LGALS9, PDCD1, PDCD1LG2, TGFB1, TGFBR1, TIGIT, VTCN1
Column: 12672_2025_2675_MOESM3_ESM.xls-Sheet1-Unnamed_4

Genes (21): B2M, HLA-A, HLA-B, HLA-C, HLA-DMA, HLA-DMB, HLA-DOA, HLA-DOB, HLA-DPA1, HLA-DPB1, HLA-DQA1, HLA-DQA2, HLA-DQB1, HLA-DRA, HLA-DRB1, HLA-E, HLA-F, HLA-G, TAP1, TAP2, TAPBP
Column: 12672_2025_2675_MOESM3_ESM.xls-Sheet1-Unnamed_6

Genes (18): CCR1, CCR10, CCR2, CCR3, CCR4, CCR5, CCR6, CCR7, CCR8, CCR9, CX3CR1, CXCR1, CXCR2, CXCR3, CXCR4, CXCR5, CXCR6, XCR1
Column: 12672_2025_2675_MOESM3_ESM.xls-Sheet1-Unnamed_8

Paper: PMC12102447
